Paper: PMC12894993
Source: Rummagene, which extracts columns of genes from supplementary tables. Genes are given as human symbols even where the study used another organism, and not in the table's order.

Column: 41419_2026_8439_MOESM2_ESM.docx-0-Gene
Genes (9): FASN, GAPDH, GPAM, GRPEL1, IDI1, MYC, SFXN1, SFXN3, STARD7
